Source: Rummagene, which extracts columns of genes from supplementary tables. Genes are given as human symbols even where the study used another organism, and not in the table's order.

Genes (10): CCL5, CXCL10, CXCL12, EGF, IL17A, IL18, IL4, IL5, IL7, LIF
Column: elife-64909-supp1.docx-1-Correlated_variables_from_Figure_3
Caption: levels of RANTES at the early convalescent phase was significantly associated with cardiovascular risks (**Supplementary file 1**)  Statistical adjustment for age

Paper: PMC7987341
